Paper: PMC12108104
Source: Rummagene, which extracts columns of genes from supplementary tables. Genes are given as human symbols even where the study used another organism, and not in the table's order.

Column: HEM3-9-e70154-s005.xlsx-Feuil1-Table_S1_Overview_of_the_targeted_Next_Generation_Sequencing_panel
Genes (28): CTCF, BCL11B, ETV6, CXCR4, FLT3, DNMT3A, AKT1, FAS, CUX1, EED, ATXN1, EP300, CUL3, CDKN2A, ECT2L, EZH2, DNM2, CREBBP, BRAF, ASXL1, CARD11, CD58, ATM, CXXC4, FBXW7, CCR4, CCND3, CXXC5

Column: HEM3-9-e70154-s005.xlsx-Feuil1-Unnamed_2
Genes (28): HACE1, KMT2C, HNRNPR, KRAS, NF1, KIT, PTEN, PTPN2, FYN, NOTCH1, KMT2D, IL7R, LEF1, NRAS, IDH2, PHF6, POT1, IDH1, H1-5, GATA3, KMT2A, IRF4, IKZF1, JAK1, PIK3R1, HNRNPA1, PIK3CA, JAK3

Column: HEM3-9-e70154-s005.xlsx-Feuil1-Unnamed_4
Genes (26): SRSF2, TAL1, TDRD6, STAT5B, SH2B3, RHOA, SOCS1, TP53, RPL10, SUZ12, SKP2, ZFP36L2, SAMHD1, RELN, USP7, STIL, TET2, ZEB1, SF3B1, WT1, U2AF1, RB1, RPL5, TET3, SETD2, RUNX1
